Paper: PMC8284802
Gene lists read by software from the paper's tables and supplementary files (Rummagene). Names were converted to human gene symbols, whatever the organism studied; row order is not kept.

Column: pcbi.1009194.s008.xlsx-Table_S4-Transcription_Factor
Caption: skin lineages [35] (Fig 4A); top 20 TFs for each tissue is provided in **S4 Table**  Top 20 TRTFs in each tissue ranked by FUGUE scores.(XLSX)  Click here for additional data file
Genes (363): FOXA2 KLF13 ZKSCAN1 KCMF1 NR5A2 ZBTB14 NR3C1 FOXP3 TIGD1 THAP7 BHLHE41 SP140L ZNF350 STAT5B SALL1 ZNF484 FOXC2 ETV3 NFE2L1 KLF15 ZNF224 SOX3 FOXO4 SETBP1 XBP1 ZGPAT TBX4 BBX ZNF791 NR2C2 TBX5 IRF8 FOSL2 ZNF136 VEZF1 ZNF497 MECOM ATF1 LIN54 ZNF250 HOXC10 EPAS1 SNAI2 NR2F1 HOXA5 EMX2 ZNF431 ZNF260 L3MBTL3 CTCF MAX SMAD1 NR2F6 E2F4 ZNF181 ZBTB21 HOXC6 PLAG1 SOX4 AKAP8 NKX2-3 ZNF230 PITX1 EGR1 SAFB ZNF266 JUND TRPS1 MEF2C TBX3 SIX1 PGR UBP1 ETV5 ZBTB3 FOXP1 ZNF740 XPA GATA2 PCGF2 HAND1 USF2 PRDM1 ZNF543 TBX20 ZNF717 HHEX NFATC3 SMAD4 NR1I3 HOXA1 TFCP2L1 HIF3A SON MBD6 TRERF1 MAF ZNF589 ZNF468 PHF1 ZNF512B ZNF408 FOXP2 NME2 EHF ZNF195 ESRRB ZNF521 HSF1 YBX1 TFAP2B FLI1 FOXG1 NKX2-1 HOXA10 GATA4 SREBF1 IRF9 LEF1 EBF3 ONECUT1 LMX1B DNTTIP1 CENPT HOXD9 BHLHA15 USF1 GLYR1 HIF1A SRF NR4A1 LHX4 ZNF567 HSF2 LCOR HMGA1 ZNF148 ZNF462 RUNX1 GATA6 ZBTB17 MAFK STAT4 ZNF292 ALX4 PEG3 NR1H4 FOXF1 STAT2 PTF1A ATF3 VDR HLF ISL1 RARG RARA HOXD13 DRAP1 MECP2 ZNF621 RORA IRF5 SAFB2 ZBTB37 ZUP1 TWIST1 TERF2 ZNF362 TEAD3 NR1I2 ZKSCAN5 CPEB1 HES1 FOXK2 ZFHX3 ZNF92 IKZF1 GRHL1 HIVEP1 ZNF189 CUX1 ZSCAN25 NKRF HOXB9 ETV6 NPAS2 ZNF76 SP100 HOXB5 TFCP2 ZNF511 ZNF582 ELF3 ZNF423 KDM2A TERF1 SGSM2 IRF1 KLF11 THRA NRF1 CEBPD HNF4A E2F6 CDC5L HNF1A NR5A1 ZNF561 SKI FOXF2 ZNF611 ZHX3 OLIG2 NR0B1 PAX8 NKX2-5 REL HAND2 ZNF746 ATF5 PKNOX1 KMT2B TEAD2 SP140 CEBPZ NFATC1 PURA STAT5A PROX1 GTF2IRD1 SPDEF TEAD1 PPARA ZBED3 HEY2 SP1 ZNF507 MEIS1 ZHX2 ZNF3 NR2C1 PIN1 TP53 HMGA2 JAZF1 POU2F2 BACH2 SMAD3 ZSCAN9 TCF4 MYC RXRA NFKB2 PRDM10 NR2F2 IKZF3 EBF1 ZNF444 PPARG ZNF329 STAT3 KIN TGIF1 ZNF219 WT1 TCF20 CREBZF SATB1 JUNB TFAP2C MBNL2 ATF4 ETS1 MYSM1 TFEC SOX9 RFX6 NFKB1 FOXA3 ZHX1 REST KLF3 MZF1 ELK4 BNC2 MSX2 ZFPM2 MSX1 ZBTB25 ZBTB16 BPTF NFATC2 ESR1 CREB3L3 ZMAT1 ZNF324 AR MITF FOXL2 PAX3 FOXO6 PITX2 MBD2 TEAD4 ZNF79 ZNF410 SREBF2 NFE2L2 PBX1 CEBPG RORC BCL11A NR3C2 PREB STAT6 RELA MAFG ZNF384 IRF3 MLXIP FOXI2 NFYB HOXA9 FOXI1 NFAT5 ELK1 ZEB2 PBX3 HLX L3MBTL1 SP3 PBX2 JUN POU3F2 FOXE1 GTF3A PA2G4 ARNT ZNF526 PDX1 TBX2 ZNF37A SIM1 MAFB HOXC11 CEBPA FOXO1 ZNF512 SETDB1 ESRRA NR1H3 HINFP MLXIPL MEIS2 GTF2I CHCHD3 HMG20A ZNF480 HIC1 FOXK1 HNF1B NFIC SRCAP

Column: pcbi.1009194.s006.xlsx-Table_S2-Description
Caption: unambiguously ascribed to one of the 6 tissues—Heart, Breast, Thyroid, Muscle, Lung, and Ovary (**S2 Table**)  Mouse knockout genes with phenotypes in 6 tissues.191 genes whose germline deletion result in phenotypic aberration that could be unambiguously ascribed to one of the 6 tissues—Heart, Breast, Thyroid, Muscle, Lung, and Ovary. The tables show a few key feature values for these genes and the overall score for tissue relevance as computed by FUGUE.(XLSX)  Click here for additional data file
Genes (447): SPEG TFAP2B GMPPB INVS RNASEL PDLIM3 FGFR3 NR5A1 ITGA7 TNNT3 CHEK2 LRRC10 NCF4 HFM1 SOX7 CFL2 SDHA MYH2 GALNT1 ROBO1 VEGFA PAX3 DSC2 MAP3K20 ILK SYCP2 SMARCA4 NR2F2 AR RYR2 SLC39A8 INPP5K POLG MYBPC3 POMT1 COL6A2 TRAPPC11 ITGA9 DYSF CNTN1 STAT3 CRYAB SFTPB CTNNB1 TECRL ACTC1 RRM2B ITGB6 KIT NQO2 SLC25A4 NPPA CALM1 BAG3 GATA4 MED13L TBX21 RXRA SFTPC DNM2 PTMA TCAP LPIN1 MDM4 MSH3 RAF1 PDCD1 DNM1L SLC6A2 GOPC PTPN11 DMD TOP3A TNPO3 FLNC XIRP1 ACTA1 XPC AKAP9 DAG1 MCCC1 ACSL1 AKT1 BRAF ORAI1 LIMS2 ETV6 CCDC78 CSF2RB MSH6 SYCP3 LARGE1 CFTR NKX2-5 NOS3 BRCA2 CHKB SGCG PFKFB3 ERCC6 EPAS1 KLHL10 BMP10 KCNE1 YME1L1 CCL11 COX10 CAPN3 FOXO3 DOCK1 MYH7 RAB1A EYA4 PLN YY1 CYBA SNTA1 IL4R FLNA TPM3 VCL SCN3B ASPSCR1 ERRFI1 ESR1 MTPN LRP1 TPM1 RB1 GJA1 IFT172 PTGER4 PUS1 TNNT2 HLA-A TEX14 DNAH11 COL6A3 SELENON LAMA2 BRIP1 ARL2BP FBN1 MET RAD51 KCNJ2 LMNA JAG1 NCF2 YWHAE VMA21 ATM TAF4B MSTN MUC5B CABYR SERPINH1 DMPK ABCA3 TLL1 FLCN BMPR1A TP53 CLCN1 EHBP1 STAG3 PKP2 DES WNT1 CTSS ACE2 PPM1D ZFHX3 FDX2 PROX1 TSC1 SCN4B CFAP44 PSEN2 POMGNT2 BARD1 LAMA4 CSRP3 TOR1AIP1 KCND3 SMAD9 MEGF10 DNAH1 HCN1 DNAH5 TNNT1 FKBP1B PDGFRA PALB2 STIM1 TIMP3 ACTN2 NCF1 HGF KCNE2 PIK3CA PTEN TEX11 MBNL1 MTM1 PHB1 KLHL40 POF1B FRG1 CATSPER1 IFNG FUT8 FOXO1 PPP3CA CTSV POLG2 PLA2G7 TNFSF4 CYBB HDAC3 MAP3K7 BSCL2 DGUOK KCNK3 COL4A1 ZMPSTE24 ABCC9 SYCE1 PPP1R13L TRDN MLH3 GATA6 PLCZ1 SRF KIF7 MYL2 HOXB13 MAD1L1 WT1 DNA2 PPARGC1A SMAD6 TGFBR2 CAP2 YARS2 EGFR CALR PATL2 FREM1 SCGB3A2 DNAJB6 JUN MYPN ATF2 CASQ2 FKTN BCL10 MYL3 MAP3K8 SMO MYLK2 ECE1 CASP8 FSHR RUNX3 SNAI1 PAX7 KLF6 FASLG CFAP43 CSF2 ATP2A1 MED1 NEXN ANGPTL2 CENPF DRC5 MUS81 MYC NOTCH1 RBPJ NR1H3 BRDT HEY2 AKT2 TBX20 KCNE3 TSC2 MYOCD NDST1 COL6A1 PPARG CACNB2 ADRB2 MXI1 ADCK2 MYOT PEPD SLC34A2 PKD1 KY KLHL31 MICU1 ESRRB LDB3 KCNQ1 CSNK2A2 STAT1 FAT1 PLEC BRCA1 HSPG2 MEIOB CALM2 FBN2 TNNI2 EMD FANCF ADORA2A APC BIN1 DSP SLIT3 STK11 MMP1 DCHS1 SCN5A TMOD1 SAP130 TWNK NANOS1 RPSA JPH2 NKX3-1 TNNI3 SCN1B MKS1 HTR2B GNAQ POPDC1 CNBP NCOA6 TNNC1 KCNH2 TK2 FOSL2 PHC1 PSEN1 ZFPM2 KCNJ5 SGCB BMP4 SCN2B CATSPER2 RB1CC1 JUP ARMC2 AGFG1 ANK2 FMR1 MSMB TLR4 FKRP HMOX1 DIAPH2 PMFBP1 DTNA KLHL41 MYH3 DICER1 AURKC RAD54L BLOC1S6 TRIM32 SGCA MYH6 FGF8 SGCD FHL1 FOXM1 HMMR TGFB3 TERT FOXL2 PRKAG2 PTGER2 MYOZ2 SYNE1 NEB SLC26A8 GPD1L SMCHD1 CITED2 ERBB2 NR1D2 HLA-G HMGA1 KRAS CAV1 HNMT MUC7 PABPN1 POMK NTF3 SPATA20 PPP2R1B IL13 PYROXD1 HNRNPDL ELK3 BMPR2 B4GAT1 TPM2 FGF9 XRCC3 TRPM4 GJA5 TMEM43 HCN4 MTMR14 OPCML DAAM1 KCNA5 KL PDLIM5 POMT2 GNE IRF1 TFAM EMP2 DMC1 NUP155 DSG2 DVL2 CDH1 DOT1L CAV3 VIP POMGNT1 NUPR1 TTN ESPL1 GATAD1 RYR1 SYNE2 ELN RBM20
